Paper: PMC5905182
Source: Rummagene, which extracts columns of genes from supplementary tables. Genes are given as human symbols even where the study used another organism, and not in the table's order.

Column: 13148_2018_Article_488.nxml--Gene
Caption: (FDR < 0.05) in blood associated with mid-childhood serum IgE (Additional file 1: Table S**4**)  Life course analysis— contribution of fetal and postnatal influences (FDR threshold < 0.05)—asthma pathway. For the prenatal analysis, results are expressed as the change in log(IgE) concentration per 1% increase in cord blood methylation value. While for the postnatal analysis, results are expressed as the change in log(IgE) concentration per 1% increase in Δ-DNAm methylation valueGeneIL4IL5RAEPXPRG2ADAM19
Genes (15): ATF4, ATP10A, CHLSN, DHX58, EFS, ESRRG, KPNA7, MAU2, MNMIP1, PDLIM7, PHOX2A, SAPCD2, SLCO3A1, VASP, ZAR1

Column: 13148_2018_Article_488.nxml--Unnamed_3
Genes (5): ADAM19, EPX, IL4, IL5RA, PRG2
